Paper: PMC13728479
Source: Rummagene, which extracts columns of genes from supplementary tables. Genes are given as human symbols even where the study used another organism, and not in the table's order.

Column: ACN3-9999-0-s001.xlsx-ST2_ClockGenes-Supplementary_Table_2_Collection_of_clock_genes
Genes (16): CSNK1E, PER2, RORC, CRY2, CLOCK, NPAS2, RORA, PER3, PER1, TIMELESS, RORB, TEF, DBP, HLF, CSNK1D, CRY1

Column: ACN3-9999-0-s001.xlsx-S12_LAVA_Gene4Epi-Supplementary_Table_12_Overlap_of_genes_in_16_LAVA_significant_cytogenic_regions_with_Genes4Epilepsy_and_known_clock_genes
Genes (180): INKA1, HTR3A, CARNMT1, IFRD2, LSAMP, DOCK3, NPRL2, TIAM2, SLC26A6, NEMP2, KLHDC8B, SLC45A1, GMPPB, C3orf62, RORB, GRM2, UTS2, RASSF1, SMC5, CAMP, NICN1, OSTF1, CISH, CAMKV, TTC12, PTAR1, ANKK1, TMEM238L, ATRIP, NDUFAF3, TMEM220, CLDN25, UCN2, AKAP19, AKAP6, RBM5, NCAM1, QRICH1, PLXNB1, TRPM6, TMPRSS5, TRAIP, RAD54L2, BSN, SHISA5, PPIF, ADPRM, ZMIZ1, MANF, MST1, TIGIT, SPINK8, GLS, TRPM3, SHISA6, CCDC191, SLC25A20, NME6, STAT4, ZMYND10, HIBCH, AMT, GNAT1, SCO1, MON1A, ZNF589, NCKIPSD, GPX1, ARIH2, VRK2, NMRK1, TMEM115, CAMTA1, INPP1, USP28, STAT1, CAVIN2, ARHGAP5, TMEFF2, UQCRC1, GRAMD1C, ERRFI1, GAP43, IP6K2, ZNF80, RHOA, DRD3, QTRT2, CFAP95, CDHR4, SEMA3B, DRD2, LSMEM2, TREX1, IP6K1, TMEM182, PER3, PFKFB4, MST1R, CCDC71, IQCF2, WDR6, CIMIP7, IKBIP, TEX264, RBM6, CDC25A, SLC38A3, ANKS1B, HYAL2, CNKSR3, AMIGO3, OPRM1, C9orf40, DCAF1, RERE, HYAL1, ZBTB20, SLC25A3, SLC67A2, GNAI2, SEMA3F, LAMB2, PARK7, MYO1B, TCTA, UBA7, IQCF6, NPAS3, NABP1, FANCL, RNF123, ZDHHC23, IHO1, APEH, TMA7, CACNA2D2, IQCF1, MAPKAPK3, P4HTM, MAP4, SMARCC1, IQCF3, CSPG5, HYAL3, KLF9, VAMP3, USP19, RBM15B, ZCCHC24, TUSC2, TMEM89, MAMDC2, DALRD3, USP4, PIRT, APAF1, SLC9A2, MFSD6, SCAF8, PRKAR2A, CCDC51, DAG1, DNAH9, CYB561D2, NCAM2, HEMK1, COL7A1, NAB1, TNFRSF9, FBXW12, TMPO, IPCEF1, DHX30, IMPDH2, IQCF5, C3orf18, ZW10, HTR3B, CELSR3
